Paper: PMC10014884
Source: Rummagene, which extracts columns of genes from supplementary tables. Genes are given as human symbols even where the study used another organism, and not in the table's order.

Column: 41467_2023_37181_MOESM3_ESM.xlsx-Table_S1-Unnamed_2; 41467_2023_37181_MOESM3_ESM.xlsx-Table_S1-Unnamed_7
Genes (5): KLRC1 B3GAT1 KLRC2 CD2 CD7
